Paper: PMC5675435
Source: Rummagene, which extracts columns of genes from supplementary tables. Genes are given as human symbols even where the study used another organism, and not in the table's order.

Column: main.nxml--Gene
Caption: was performed according to the manufacturer’s protocol. For off-target analysis, see the primers in **Table 2**  Primer Combinations that were used for the off-target analysis of various, predicted genesSH3KBP1KCNQ4ECE2RALGAPA2SVEP1CDH26PIGN
Genes (7): CDH26 SH3KBP1 SVEP1 ECE2 RALGAPA2 KCNQ4 PIGN
